Paper: PMC9716257
Gene lists read by software from the paper's tables and supplementary files (Rummagene). Names were converted to human gene symbols, whatever the organism studied; row order is not kept.

Column: can-21-4012_supplementary_data_suppst1-st24.xlsx-Supplementary_Table_S4-Unnamed_6; can-21-4012_supplementary_data_suppst1-st24.xlsx-Supplementary_Table_S4-Unnamed_7
Caption: Supplementary tables  Click here for additional data file
Genes (57): ROS1, RASA2, NOTCH4, ZFHX3, AMER1, BRAF, FAT1, STAG2, TET2, FAM135B, TP53, RBM10, EGFR, EPHA7, PBRM1, MRE11, CIITA, FAT4, NF1, PTEN, ERBB2, POLE, CDKN2A, FANCM, ATRX, APC, CDK12, GNAS, JAK3, PIK3R2, AKAP9, ATM, EP300, BLM, LZTR1, TCF7L2, ATR, ERBB4, PALB2, ARID1A, ROBO2, PIK3CA, KDM5C, SOX9, TAF1, BRCA2, LRRK2, ARHGAP35, KRAS, KLF6, ARID5B, CREBBP, KMT2C, NOTCH1, STK11, MSH6, KMT2A

Column: can-21-4012_supplementary_data_suppst1-st24.xlsx-Supplementary_Table_S5-Unnamed_6
Caption: Supplementary tables  Click here for additional data file
Genes (34): DEPDC5, PREX2, HLA-A, NF1, ADAM2, BRCA2, RAB5B, BAP1, CPA6, KMT2C, CDK12, DAB1, KHDRBS2, GHR, KMT2B, FBXW11, XKR4, SLIT2, RB1, ROBO1, TAF1L, CASZ1, LRP5, CHCHD3, FBXL20, EMCN, PODXL, KCNAB1, FRS2, ROBO2, RNF43, AXIN1, FANCC, SLC22A15

Column: can-21-4012_supplementary_data_suppst1-st24.xlsx-Supplementary_Table_S5-Unnamed_12
Caption: Supplementary tables  Click here for additional data file
Genes (28): TSPAN14, RB1, N4BP2L1, HLA-A, ERBB3, KMT2C, PTCH1, GHR, KMT2B, RNF43, TAF1L, NCOA2, PHF7, FRS2, ROBO1, FBXL20, TBL1XR1, ROBO2, PREX2, AXIN1, NF1, MTOR, CDK12, TTC28, NSD1, PPP6R3, SLIT2, GAREM1

Column: can-21-4012_supplementary_data_suppst1-st24.xlsx-Supplementary_Table_S6-Unnamed_4
Caption: Supplementary tables  Click here for additional data file
Genes (128): IRS2, CCND3, FANCM, AR, PIK3R3, NF1, SLIT2, CCND1, EMSY, MEN1, VHL, NF2, CDKN1B, NOTCH1, KRAS, BRCA2, FAT1, KIT, MCL1, JUN, MITF, AURKA, GATA6, AXIN1, FANCC, KDM6A, RPA1, FANCG, BRAF, NFE2L2, AMER1, EGFR, PDCD1LG2, ZNF217, IDO1, ARID1A, PTEN, SOX2, CCND2, AKT2, AKT3, PDGFRA, NTRK3, FRS2, ARID1B, TERT, RAF1, JAK2, CDK6, SOX17, PRKCI, ALOX15B, CDKN2B, KDR, RAD50, RB1, BRCA1, VEGFA, NBN, FBXW7, NTRK2, TP53, TOP2A, HGF, STK11, BRD4, ATM, ALK, TSC2, IDO2, SOX9, PREX2, FGFR4, MAP2K4, MET, TGFBR2, MYCN, CIITA, TSC1, AKT1, ZNF703, CDK8, MDM2, CCNE1, HNF4A, HMGA2, SMARCA2, CDKN2A, SMAD4, CDKN2C, PTK2, SEMA3A, KDM5A, PIK3CA, RFXAP, FGFR1, MDM4, REV3L, MYC, PALB2, NTRK1, ERBB2, INTS4, JAK1, FANCF, FGFR3, MRE11, CDK4, PARP10, PRKN, MLH1, APC, WT1, FGFR2, IGF2, PPP2R2A, BLM, ALOX12B, FGF3, NKX2-1, FANCA, BCL2L1, NOTCH3, FANCD2, URI1, CD274, PBRM1, MYCL

Column: can-21-4012_supplementary_data_suppst1-st24.xlsx-Supplementary_Table_S7-Unnamed_7
Caption: Supplementary tables  Click here for additional data file
Genes (92): KDR, AKT1, TP53, PPP2R2A, KDM5A, ALOX15B, NFE2L2, RPA1, MRE11, MDM2, KIT, FGFR2, CCND2, CCNE1, PIK3CA, NTRK2, FGFR3, PDGFRA, FANCG, BRCA1, IGF2, FGFR4, TOP2A, SLIT2, AKT3, FBXW7, JUN, VHL, ALOX12B, MEN1, VEGFA, EGFR, URI1, STK11, MAP2K4, JAK1, AMER1, REV3L, PARP10, FGF3, FANCC, MYCN, NF2, BCL2L1, JAK2, ARID1B, AR, INTS4, EMSY, FANCM, IDO1, RNF43, HMGA2, CDKN2B, SEMA3A, ALK, MDM4, TERT, ZNF703, CCND3, GATA6, SMAD4, ERBB2, MLH1, FANCD2, FGFR1, IRS2, SOX2, NF1, IDO2, CDK6, TSC1, CDKN2C, BRCA2, CDKN2A, MET, RAF1, NBN, BRAF, AKT2, FRS2, TSC2, MCL1, SOX9, KDM6A, TGFBR2, PBRM1, SOX17, AXIN1, HGF, MITF, CCND1

Column: can-21-4012_supplementary_data_suppst1-st24.xlsx-Supplementary_Table_S9-Supplementary_Table_S9_Differentially_over-expressed_genes_in_carcinoma
Caption: Supplementary tables  Click here for additional data file
Genes (65): DPEP3, DRC1, CLDN16, NAALADL1, DNAJB13, RELN, APOA1, PRR27, OVOL2, SCGB2A1, ARHGEF38, PRSS1, CATIP, CELSR1, WWC1, PLLP, SH3RF2, SCGB1D1, TGM7, CIMAP2, MARCHF10, TMEM132C, CLIC6, MUC16, CYP4B1, RASSF10, GJB1, SHH, WFDC8, UGT2B7, CLIC5, ASRGL1, SVOPL, CFTR, LCN12, BCAM, RESF1, PITPNM3, ABCA4, SMIM22, C19orf33, AP1M2, RAPGEF3, FIGN, CLDN3, NMNAT2, TMEM139, CCDC170, SLC34A2, RBPJL, BHLHE41, FGF3, LAMP5, DLGAP1, CLDN7, SGPP2, KLK8, SACK1E, DCDC2, SCNN1A, WNT7B, BSPRY, WNT7A, SCNN1G, AGR3

Column: can-21-4012_supplementary_data_suppst1-st24.xlsx-Supplementary_Table_S9-Unnamed_1
Caption: Supplementary tables  Click here for additional data file
Genes (67): CIMAP2, TGM7, APOA1, UGT2B7, CLIC5, BCAM, SCGB1D1, CELSR1, ABCA4, DRC1, LAMP5, DNAJB13, MUC16, WWC1, SCNN1G, RELN, CLDN3, HNF1B, WFDC8, ASRGL1, RAPGEF3, CATIP, SVOPL, CLDN16, BHLHE41, KLK8, SH3RF2, SCNN1A, PRSS2, GJB1, TMEM139, SLC34A2, RESF1, NAALADL1, RASSF10, CLDN7, C19orf33, ARHGEF38, LCN12, FGF3, CLIC6, SHH, PRR27, NMNAT2, CCDC170, DCDC2, SMIM22, PITPNM3, DPEP3, CYP4B1, RBPJL, PLLP, WNT7B, SGPP2, BSPRY, AP1M2, AGR3, WNT7A, FIGN, DLGAP1, CFTR, SACK1E, TMEM132C, SCGB2A1, PRSS1, OVOL2, TSBP1

Column: can-21-4012_supplementary_data_suppst1-st24.xlsx-Supplementary_Table_S10-Supplementary_Table_S10_Differentially_over-expressed_genes_in_sarcoma; can-21-4012_supplementary_data_suppst1-st24.xlsx-Supplementary_Table_S10-Unnamed_1
Caption: Supplementary tables  Click here for additional data file
Genes (25): LBP, SRL, SLN, GYPB, ACTC1, MYOT, MYPN, PAX7, CHRND, MYL1, IL31RA, TEX46, SMYD1, ABLIM3, TSHR, ARPP21, BEST3, XIRP2, MMP20, TRIM72, UGT3A1, PITX2, RAG2, QRFPR, CLMP
